Paper: PMC8164577
Gene lists read by software from the paper's tables and supplementary files (Rummagene). Names were converted to human gene symbols, whatever the organism studied; row order is not kept.

Column: 11356_2020_Article_12218.nxml--Symbol
Caption: Table **2**  List of target and reference genesCATCO1CYP1AFeHGLUDGSTHSP70LIGMTPCNASODSPARCSTAT3UBEF1αHPRTPPIA
Genes (11): MCAT CAT HSPA1A STAT3 GLUD1 UBE2K SPARC HPRT1 PCNA SOD1 PPIA
